Paper: PMC8744682
Gene lists read by software from the paper's tables and supplementary files (Rummagene). Names were converted to human gene symbols, whatever the organism studied; row order is not kept.

Column: supp_gr.275889.121_Supplemental_Table_S6.csv--Unnamed_2
Caption: Supplemental Material
Genes (62): HDAC9 PARP12 PARP1 HDAC8 HDAC10 BRAF MAPK11 NTRK3 ROS1 PARP14 JAK1 CD38 FGFR3 PARP9 PARP4 ALK MAPK15 MAPK8 TNFSF11 SLAMF7 SMO PSMB5 HDAC2 VEGFA MAP2K1 MAPK1 BTK NTRK1 CD22 MAPK9 HDAC1 PARP8 HDAC5 PDGFRA FGFR2 CDK6 MAPK10 BCL2 MAPK6 MAPK14 HDAC6 FGFR1 MAPK7 PARP3 AXL HDAC4 EZH2 HDAC7 JAK2 PARP2 HDAC3 MAPK3 CDK4 ERBB2 FGFR4 KIT MAPK4 EGFR PIK3CA IDH2 MTOR NTRK2
